Source: Rummagene, which extracts columns of genes from supplementary tables. Genes are given as human symbols even where the study used another organism, and not in the table's order.

Genes (218): SCD DPY19L1 LMAN1 NECTIN3 MTX3 CCDC30 SH2D4A KIF11 MYO7A MAGEF1 ACTR8 DCLK2 KIAA1671 DUSP8 TRIM27 CCDC8 PIGG NFS1 SESN2 MDH1 PRIM2 PCSK4 BTLA ERBB4 PDE4C GABRB1 GPAM NKX3-1 EIF4G3 SMC1A ASPM KATNB1 EPHA2 RGS22 ACOX3 LRRC8C SIGLEC14 FOXA3 RETSAT REXO5 XXYLT1 KIF15 DAPK3 CHDH MORN4 CCDC138 MAGEH1 ELP4 KNL1 SPTLC3 ITPKC TBC1D25 ANKH SLC16A11 AOX1 AP4S1 TRIM8 TECTB CNOT12 HSPB1 MKI67 HSPB8 BAIAP2 SLC30A5 RAD51AP1 PPARGC1B UTP4 ELL3 CLCN5 HS3ST1 MOGAT1 STING1 ZWINT PLA2G7 ZBTB14 POLE TMEM254 NCOA5 ARHGAP11A CPQ AMOT IGF2R DLX3 BMP6 ARSB VWA7 ARHGAP8 HELQ CYP2D6 CTXN1 LPL PBK SLC25A53 KRT7 PIGN ATP13A4 UBE4A HELLS MMD RBMS1 PLEKHA4 TDRKH RHBDL3 B4GALT3 FAM170B CDC7 MCCC1 SLC1A3 CKAP4 TOP2A POFUT3 SPEF2 SMC2 AGA CAT PRC1 SLC35D4 PIGS BUB1 EVA1C KIF4A DTL PRSS2 SSC5D RIPOR1 ERLEC1 LANCL1 RYR1 KIF20A L2HGDH ZNF853 COX15 WIPF3 MYO1C HADH SLC17A5 TICAM1 NCAPD3 TWNK MXRA8 ERMP1 TM2D1 CEP85 CDKN3 ALG1 MAST1 ZMIZ2 FYB2 CENPT CDYL HIPK2 LRRC2 RHOB A4GALT LMNA ALOX12 IKZF4 WNT4 DDAH2 MGST1 NEK2 RTN4 ANGPT1 FANCD2 EMC1 SKP2 ZBED5 MPHOSPH9 CELF6 GAR1 EPOP NUCB2 ZNF316 PNMA8B DDX11 TRIM68 TPX2 CENPN IQCF1 GALK2 JCHAIN FRMD8 LNX1 GALNT5 LTBP4 CENPK PTGR1 ARPC5L GABBR1 ADHFE1 TULP3 RHBDF1 ARHGAP19 SOWAHB FUCA2 LINGO1 ABHD3 MAP3K19 SGPP2 PIGB TRIP10 DYNC2I1 PRDM5 CENPF CCL28 FOXM1 DEPDC1 LDLRAP1 WDR5B ZNF598 POLQ ESM1 ANO9 TMEM51 CCNA2 SLC39A10 WIZ CDK1
Column: Table_3.XLSX-Hoja1-Table_S3_Genes_discriminating_VIP_2_High_feed_efficient_and_Low_feed_efficient_sheep_in_the_mammary_gland_transcriptome
Caption: sheep as H-FE and L-FE; of them, 261 genes had a VIP > 2 (**Supplementary Table 3**)  Click here for additional data file

Genes (60): PERM1 TOP2A IL1RN UPP1 IQCF1 HSPB1 KIF4A MAFF IL15RA HSPA6 PUS7L OSM PRDM5 ZNF521 RHOV NFKBIE SESN2 HS3ST1 ADIRF KLF4 CSF1 GALNT17 FHAD1 MARCKSL1 CX3CL1 NKX3-1 ZNF296 ANKRD33B LIMS2 MYO7A AREG CCNA2 MYBPH NEFM LTF MEFV SERTM1 OXT CRYAB ISG15 PDE4C NFE2 FBXO2 GPR84 IL17REL KIF20A GABRE ETS2 TGIF1 BASP1 HMGA1 DHRS9 HLX ARRDC4 NCF1 G0S2 ICAM1 PRC1 MAB21L2 TREML2
Column: Table_1.xlsx-Hoja2-Table_S1_Differentially_expressed_genes_in_the_mammary_gland_transcriptome_between_High_feed_efficient_and_Low_feed_efficient_sheep
Caption: differentially expressed between H-FE and L-FE animals (FDR < 0.05 and log2FoldChange > |1.5|; **Supplementary Table 1**)  Click here for additional data file

Paper: PMC10106586
